Paper: PMC4066280
Gene lists read by software from the paper's tables and supplementary files (Rummagene). Names were converted to human gene symbols, whatever the organism studied; row order is not kept.

Column: 1756-6606-7-41-S1.xls-Supplementary_Table_8-Supplementary_Table_8_List_of_genes_in_Bioset1_Bioset2_and_Bioset3
Caption: human microarray data sets as follows: development of the normal dorsolateral frontal cortex (DLFC; GSE**1**)  Additional file 1Supplementary Tables S1-S27  Click here for file
Genes (918): SNX1, C4orf33, MAP1LC3B, ATG13, TNPO1, RAB18, DDX42, UBQLN1, ZFAND1, CNP, ITM2B, CNOT8, TENT2, NRCAM, NDUFB10, MAP6D1, PSME3, QTMAN, DAZAP2, NECAB1, ARL8B, PALS1, TAMM41, EIF4G3, AQR, TPPP, CNOT1, CALCOCO1, GPR21, CHAMP1, ANKRD16, PIGU, TNFRSF1B, ERBB3, SKP1, ACAT2, MAP2K4, MAPK14, RPP38, CD55, KDELR2, SOX21, STAM2, MBTPS2, ISCA1, FADS2, PLCL2, MAP4K5, TMED5, JAK1, TMEM33, ZBTB2, FOXJ3, ROCK2, ACSL3, EPRS1, BECN1, CAB39L, SNRPN, GTPBP10, MRPL48, TAGLN2, ST13, DPP10, MTMR7, DRD1, RMND1, UGP2, ZMAT3, LEPROTL1, MARF1, SYNJ2, VPS4B, PTK2, PSMC2, ARCN1, LAMTOR5, LAMP1, SUPT16H, CEP97, VEZT, CNDP1, USP25, FSD1L, DIS3, CUL4B, ACSL1, PIP4K2A, NCOA1, WASHC5, SNX2, THUMPD3, CYB5R4, GLCCI1, MON2, BEX3, KCNIP4, ARMC8, PAK2, CAPN7, SH3BGRL, APLP2, KAT5, ATP6V0A1, TMEM177, TTC17, PNPT1, SLF2, COPA, EID1, ZNF226, SEL1L, HLF, ZNF827, SPP1, GPR37, LTAP1, KLHL4, SYNJ1, STAMBP, BRWD1, FOXO1, BCL2L2, SCARB2, TMEM165, PTGR3, CSE1L, GPKOW, TBC1D8B, PODXL, SEC63, MBNL2, ATP6V1D, ARF4, PARM1, ORC5, NPAT, DNAJC11, PWP2, APOOL, PFKFB2, RGS4, PPP3CB, MAP7, EPB41L4B, GPLD1, WDFY3, PIK3IP1, SERPINH1, NABP1, ST3GAL1, ABCF2, PEX19, HTR2A, ZDHHC3, RPL15, GAD1, CLIC4, MRFAP1L1, TMTC4, AKT3, TRIM23, BCL7A, NXPE3, KIFC3, TRAF4, HSF2, PCMT1, CBLN4, CMC1, ASXL2, IFNAR1, QRSL1, HES1, PAIP2, MEX3D, ITGB1, KLF7, SPTLC1, EXOC6, CSRNP1, TRIP11, TMX4, SDHC, TTC3, RNGTT, ADTRP, FPGT, ROGDI, STAMBPL1, ZNF462, WARS2, NAA50, PRMT8, PRKAR1A, NDUFB3, OSBP2, SMIM14, TSLIG2, ABHD17B, NUP133, VPS13D, KICS2, MIDN, EIF3K, HTR1F, GORASP2, GAB1, ARFIP1, PDE1A, ITFG1, RAD50, UQCRB, REPS2, CASQ1, NDUFAF4, DLD, PPP3R1, MAPKBP1, LUC7L3, ABTB3, SPOPL, RTN4, USP16, SLC12A2, DLAT, SCRN3, PLP1, WDR1, CARNS1, IMPA1, ADSS2, RGS7, MRPS14, INSIG1, DDX3X, SRPK2, B4GALT6, RCOR3, EIF5, MOSPD2, ASF1A, ANLN, ZNF146, HINT3, GOLGA7, OCRL, N4BP2L1, OS9, ZNF317, ZRANB1, ORMDL2, RNF6, GATA6, NMRK1, CUX1, GCLC, DEGS1, TRMT11, ZNF160, AK4, MTMR3, ABHD6, ZNF385D, NDUFAF3, PLXNC1, PIK3R1, UCHL5, NTN1, UBE2V2, ARMCX4, FBXL3, RAB27B, IL6ST, OLR1, HAGH, SFT2D1, SYT14, NIPAL3, LPGAT1, SSBP1, NUP98, DHX9, PGRMC2, MYSM1, EPB41L3, CEP20, CNKSR3, PTPN3, CCT6A, HTR2C, RBM11, SCOC, SLC25A36, HACL1, DPH3, ENKUR, HSPA2, SNURF, GNAI1, PAPOLG, ZNF654, OXR1, STAB1, CNOT4, PEG3, EIF2S1, XRCC5, GRHPR, RAD1, SLC25A3, DNAJC27, ARLN, GDF11, PLA2G4C, OSBP, PLS3, CNBP, EIF1, TOMM20, MPDZ, RBM48, ANP32E, IDH3A, DNAJA4, CDC42SE2, CEP70, WBP4, HPRT1, PPP1R18, MFSD6, TAP1, PRKAG2, CHMP3, MBNL1, UBE4B, DPY19L4, AFG3L2, RGPD5, ETS2, GRIA4, ITCH, ERICH3, CBR4, KPNA5, MCAM, POT1, ATG10, MRPL53, ETV4, RAB4B, KCNAB1, ORC3, EMC4, WAPL, ZNF24, MORF4L1, CDC50A, TUBGCP3, PDLIM4, DNAJC10, C6orf89, TAF9B, AIMP1, LTBP4, ORC2, PEX1, LAPTM4B, CHMP1B, ZNF233, NUDCD2, ENDOD1, PCM1, KLF3, MCF2, CAB39, SCN1A, DNAJC18, RRAGB, NDUFB9, USF3, AKAP1, CAMK2D, ATRNL1, TGM2, ELOVL1, FA2H, DDX18, CHURC1, RWDD2B, PITHD1, GDAP1, PIAS2, PCDHB16, MINDY2, PSPC1, PCNP, CYB5B, DMWD, CANX, C11orf58, TF, CSDE1, TMF1, KLK6, SLC8A1, FGFRL1, SYTL5, FEZ1, GUF1, WAC, PPA2, OGT, MARCHF7, LIMCH1, ABCA2, NAPG, PLCL1, UBE2L3, MAN2A1, YBX3, CFL2, GLRB, PPP6C, PDK3, UBXN4, SERINC3, PABIR1, GPR4, FNTA, PXK, C5orf24, GFM1, WDR17, MTMR1, ATP6AP2, MKKS, EIF4EBP1, OAZ2, NIF3L1, STX7, CRYZL1, PLXND1, PHYHIPL, GRIA3, EEA1, PIGX, SMIM7, RTRAF, CLDN5, CHIC1, SEC22C, SLC44A1, ABCA8, UTP23, PLD1, SUPT7L, MED13L, GLS, GOPC, RAB2A, QDPR, IARS1, SEH1L, ERLEC1, DCP1B, WASL, RCAN1, AFF3, CNPY2, ERG28, DSC2, RIMS4, DLG1, C5orf22, DST, DPYSL2, USP30, SC5D, GALC, EIF4A2, CNST, CDYL, FBXW7, MDH1, MMACHC, CD93, FIS1, USP34, CAPN3, STRN, GABRG2, RFC1, GATAD1, RNF146, SDE2, RNH1, MED30, ILRUN, CPXM1, RELL1, GSPT1, ZMYM4, TALDO1, CA2, ARMC10, FOLH1, RCHY1, ZFYVE1, DAB1, GTF2H4, PPP1R14A, COPS6, MOG, METTL13, UEVLD, C10orf90, PTPN5, ANKMY2, FRYL, MOSPD3, PPP2R3C, UGT8, ATP2B4, MED21, PDE8B, GHITM, ENPP2, MRPL35, CINP, USO1, FGF12, COL4A2, PDS5A, SLC30A10, TOR1AIP1, OSGEPL1, MAGI3, NELL1, IFIT1, COG6, CLTC, PHF21B, MFF, NDUFAB1, ABT1, ATP2B1, PDS5B, PAPOLA, ZNF655, RNF141, GOLT1B, SLC3A1, LIPA, WIZ, HCN4, USP47, LKAAEAR1, PPP1R7, UBR1, ZFAND2B, SNAPC3, KLHDC1, MMUT, SRP72, SLF1, SNX12, ERGIC1, LRPPRC, ENPP4, MAN1A1, CLIC1, IRAG2, SETD5, LTN1, CDK14, ENSA, CDH5, GASK1B, TMEM230, IRF3, HSPA9, BET1, NCAM1, SMARCA5, INPP1, LAMP2, ARFGEF2, SAV1, SCAMP1, SLC39A10, ATG2B, CDK13, ATP1A3, ZNF385B, ZDHHC9, TMEM59, ANKRD28, ABTB1, RYR3, ETV6, OCIAD1, SOD1, RPRD1A, GAS7, UTP11, PDLIM1, TSNAX, PPM1A, DUSP11, NFS1, CLCN4, SCYL3, UVRAG, CARD16, LDLRAD4, ENY2, DCUN1D1, CST3, MBP, ABCE1, GIN1, PREPL, ARL1, FDFT1, CRTAP, TMEM144, PRKAA1, NKAIN4, SLC52A3, AIP, MIS12, GDI2, TYRP1, ARK2N, MTMR2, NAB1, FRMD6, PDCD4, HNRNPDL, DYNC1H1, ATP6V1C1, MOBP, MAP2K1, MYRF, TUBGCP4, ATXN1, GOLGB1, GLDN, REEP5, FBXO9, CTNNA1, YME1L1, DNAJB9, HSP90AB1, KIF5A, IGF2BP2, STX16, EVI2A, ELAPOR2, ILF2, RDH10, MPPED2, ST8SIA1, RAD23A, PLA1A, CGGBP1, HLA-E, CPD, BARX2, ITPKC, ADM, CREBL2, LMLN, GON4L, TMEM17, SMIM3, G3BP2, LRRC56, ADAM10, KIAA0319L, FGFR1OP2, OGDH, OAZ1, USP32, FBXO28, COPS8, SLC22A15, PRIM1, POLR2C, DDAH1, SPEF2, MAP1B, PLEKHH1, PLPPR2, CDC73, RSBN1, ETV1, GUCY1B1, RBM8A, CA14, NFX1, CAMSAP2, PTPN11, MTUS1, TMED2, ARPC5L, SPOCK3, DDX46, BACE1, CDS2, IPO5, IPO11, GALNTL5, TMX2, TCEAL3, IGIP, OTOS, PPP4R4, STAT5B, CNOT9, SIK3, UBA5, LAMP5, KRT222, TPGS2, RFX5, YIPF5, TAB2, ENO1, PGCKA1, PSEN1, FZD2, SYN2, ANGEL2, GNS, PDE1C, RANBP2, CXCL1, CAST, TBC1D26, GTPBP2, ZNF25, KIF3A, ZDHHC21, HINFP, MDH1B, TGOLN2, CRIPT, CNTNAP4, CDC27, TOMM70, TRIOBP, SELENOP, BAG4, ZNF536, OAT, CADPS, KCNQ5, BST2, MSH2, TJP1, SORT1, EMID1, TSEN15, AP5M1, CBR1, UTP25, SPCS1, MED12L, MED23, RNASE1, IFTAP, HSPA4, HS3ST3B1, BBS7, ATF2, CCDC25, CASTOR1, MAG, DCAF6, SGCB, RAC1, LYPD1, TLE4, PRP4K, PAK1, RPA1, PGAM1, SLC25A14, RORB, EDIL3, PROSER1, GLT1D1, SLC30A5, TPD52, LMBR1, LANCL1, GAP43, ZNF618, THEMIS, NR3C1, TGIF1, PDCD6IP, MAP3K7, DYNLRB1, SFRP1, FGF14, VAMP3, SOX4, RDX, NONO, ANKRD12, CASP9, TLE3, SPTLC2, NBR1, PPWD1, TM7SF3, GALK2, CISD1, TATDN1, RABGAP1L, MAPK9, MRPL42, METTL17, BCAP29, FTO, SLC30A9, STS, NMNAT2, DYNC1I2, CREBRF, NEGR1, CEP85, FBXL5, BUB3, IKZF5, PIK3C3, PICALM, GALNT13, YWHAZ, DNAJC21, FH, QKI, POLR3C, HIPK3, HBS1L, MFN2, RAB10, TXLNG, NINJ2, PROX1, ATP8A1, FBXO7, DCUN1D4, MAPK10, FRMD4A, PIGP, ANAPC5, NDUFB5, RAB30, BCLAF1, CHMP4B, API5, STUB1, SS18, RPS6KB1, TRIM59, PTPRS, TBC1D12, VPS35, CTTN, PCSK6, ANKRD13C, NAP1L5, MED6, HCN1, MAL2, PPP2R5E, CLDND1, PPP1R2, ARL2BP, NUCKS1, MOSPD1, ZW10, NIPA1, PTCD2, JAM3, RICTOR, RAB7A, NFU1, TUBB6, RNF14, HELQ, ZBED5, PATL1, RNF13, RAB3GAP2, SLC39A6, CPNE6, TGFB1, CIRBP, UQCRC2, BCL6, HP1BP3, CLDN11, JDP2, SOBP, ERLIN1, ZC3H14, PRUNE2, C21orf91, ERMP1, KCNMA1, DCTN4, TUBB2B, RREB1

Column: 1756-6606-7-41-S1.xls-Supplementary_Table_22-Supplementary_Table_22_List_of_genes_whose_expression_levels_are_regulated_during_development_of_human_MFC_and_altered_in_Shn-2_KO_mice_MFC
Caption: human microarray data sets as follows: development of the normal dorsolateral frontal cortex (DLFC; GSE**1**)  Additional file 1Supplementary Tables S1-S27  Click here for file
Genes (108): CADPS2, KIF16B, CAV1, TNNT2, ACTN2, HERC6, KIAA1217, BBS4, DSEL, FLRT3, PIEZO2, CDH9, SPTSSB, TNFRSF12A, MACIR, HPDL, SLC14A1, CD1D, MYO1B, STEAP2, LCT, SNX25, DNAJC21, CNTNAP4, HLA-E, KCNS2, PXYLP1, DGKG, FAR2, PPARGC1A, SYTL2, COL4A1, TAFA3, CXCL12, PTH2R, RASSF2, SSH1, PDLIM1, RNF128, SMYD3, COL6A3, GGA2, CDCA8, ENPEP, BMPER, INHBB, CBLN4, ABCC8, SEC24D, OSGEPL1, LRRTM3, SAMD11, WASHC4, POFUT3, HRH1, AGBL4, MPP7, GRIA4, NFE2L3, BRAF, APOD, ZBTB46, FGF18, GALNT13, PKP2, CAMK1D, OSBPL3, KCNMA1, GPR176, RGS4, ZDHHC22, KCNK12, CDO1, KCNJ9, PARM1, VWA5A, NPTX1, RGS5, CPEB1, TGFB1, MMEL1, FBXO9, MAL2, USP28, TLK1, ESRRG, SLC8A1, BEX1, CAMKK1, HLF, FAM131C, COL8A1, RSPO3, FRMD5, MEX3B, TGM2, LAMP5, PARVB, TMEM245, KRT222, SYTL1, WNT9A, DET1, RPS6KA3, ARHGAP12, CCDC3, KLHDC2, CDS1
